Gene lists read by software from the paper's tables and supplementary files (Rummagene). Names were converted to human gene symbols, whatever the organism studied; row order is not kept.

Genes (7): BTG2, CEACAM1, FGFR1, FOXO3, GLIPR1, PTTG1, TIGAR
Column: pone.0181601.s008.xlsx-0-Target; pone.0181601.s008.xlsx-0-Unnamed_17
Caption: Raw data of real-time PCR analysis.RNAs were isolated from cells and submitted for real-time PCR analysis with gene-specific primers as indicated.(XLSX)  Click here for additional data file

Genes (6): BTG2, FGFR1, FOXO3, GLIPR1, PTTG1, TIGAR
Column: pone.0181601.s008.xlsx-0-Unnamed_21
Caption: Raw data of real-time PCR analysis.RNAs were isolated from cells and submitted for real-time PCR analysis with gene-specific primers as indicated.(XLSX)  Click here for additional data file

Paper: PMC5555576
